Paper: PMC6683598
Gene lists read by software from the paper's tables and supplementary files (Rummagene). Names were converted to human gene symbols, whatever the organism studied; row order is not kept.

Column: mmc1.doc-0-GENE_NAME
Caption: Online Repository text
Genes (18): ALOX12B, STS, FLG, HAL, COL7A1, EMSY, DSC1, APOE, ALOXE3, CDK1, MTOR, IL36RN, FLG2, GJA1, RNASE7, CDSN, ASPRV1, BLMH
